Source: Rummagene, which extracts columns of genes from supplementary tables. Genes are given as human symbols even where the study used another organism, and not in the table's order.

Genes (5): CD274 CD68 CD8A FOXP3 GFAP
Column: 41467_2025_56930_MOESM1_ESM.pdf-3-PD1

Paper: PMC12034766
